Gene lists read by software from the paper's tables and supplementary files (Rummagene). Names were converted to human gene symbols, whatever the organism studied; row order is not kept.

Genes (9): C1QC, SIGLEC1, CD300A, PPM1M, RAB42, C1QA, CD14, APOE, GPR141
Column: 12010_2024_5006_MOESM3_ESM.docx-9-Gene

Paper: PMC11748461
